Paper: PMC11432175
Source: Rummagene, which extracts columns of genes from supplementary tables. Genes are given as human symbols even where the study used another organism, and not in the table's order.

Column: ijms-25-10187.nxml-Table_1-Key_Proteins
Genes (7): FUS, GBA1, HTT, MAPT, RPE65, SOD1, TARDBP
